Source: Rummagene, which extracts columns of genes from supplementary tables. Genes are given as human symbols even where the study used another organism, and not in the table's order.

Genes (7): SLC6A3, SLC6A4, MAOB, DRD2, MAOA, SLC6A2, COMT
Column: 1744-8069-2-24.nxml--Gene
Caption: SNP in COMT, MAOA, MAOB, SLC6A2, SLC6A3, SLC6A4 and DRD2 are shown in Table **1**  Information of genotyped SNPsCOMTMAOAMAOBSLC6A2SLC6A3SLC6A4DRD2

Paper: PMC1543620
